Paper: PMC13685312
Source: Rummagene, which extracts columns of genes from supplementary tables. Genes are given as human symbols even where the study used another organism, and not in the table's order.

Column: 12866_2026_5456_MOESM1_ESM.xlsx-Supplementary_Table_S8-Unnamed_1
Genes (15): ATG2A ATG3 CASP1 CASP3 CD68 FCGR3A GCH1 GGT5 GPX3 IL18 MAPK13 MMP9 NOD2 ULK1 WIPI1
